Paper: PMC4337397
Source: Rummagene, which extracts columns of genes from supplementary tables. Genes are given as human symbols even where the study used another organism, and not in the table's order.

Column: v1.xml-Table_2-Unnamed_0
Genes (30): ADCY2, ALDH3A2, ARHGAP23, ARHGAP24, ARHGAP25, ATP2B2, ATP2B3, CACNA1D, CACNA1G, CACNA1H, CACNA1I, CALD1, CALML3, CAMK2B, CAMKK1, CASR, CHRM2, CHRM3, IMPA2, INPP4A, ITPR3, KCNMA1, MRTFB, NOS3, NPR1, PDE5A, PLCB1, PLCD4, PRKACG, TGM2
